Paper: PMC11043395
Source: Rummagene, which extracts columns of genes from supplementary tables. Genes are given as human symbols even where the study used another organism, and not in the table's order.

Column: 41419_2024_6678_MOESM4_ESM.docx-0-Gene
Genes (23): CCN1, CDH2, CDH5, CLDN5, EHD4, FN1, FSCN1, GAPDH, ID1, IGFBP3, INHBA, JAM2, LAMA4, LAMB1, NOTCH4, PECAM1, SNAI1, SNAI2, TGM2, TSPAN7, VEGFA, ZEB1, ZEB2
